Paper: PMC3613838
Gene lists read by software from the paper's tables and supplementary files (Rummagene). Names were converted to human gene symbols, whatever the organism studied; row order is not kept.

Column: cddis201360a.nxml--Targeted_metabolic_enzymes
Caption: the activation of mammalian target of rapamycin complex 1 (mTORC1) signaling in gastric cancer (**Table 1**)  Targeting cellular metabolism improves cancer therapeuticsGLUT1GLUT4HKPKM2LDHAPDK3PDKFASN
Genes (6): FASN, LDHA, PDK3, PKM, SLC2A1, SLC2A4
